Paper: PMC6915109 (part 2 of 2)
Gene lists read by software from the paper's tables and supplementary files (Rummagene). Names were converted to human gene symbols, whatever the organism studied; row order is not kept.

Column: Table_7.xls-Sheet_1-Supplemental_Table_7_162_proteins_of_6076_proteins_were_involved_in_endocytosis
Caption: analysis found that 162 proteins among 6076 proteins were involved in endocytosis (Figure 10, **Supplemental Table 7**)  Click here for additional data file
Genes (162): VPS28, RAB11FIP5, CBL, RAB11FIP1, RAB5B, CDC42, NEDD4L, CHMP2B, VPS29, VPS25, AMPH, SH3GL1, ARPC3, CYTH1, GIT2, STAM2, STAM, VPS37B, RAB11B, SMAP1, ASAP1, PARD3, SNX4, SNX1, SNX5, STAMBP, MVB12B, ARAP1, RNF41, CAPZB, VPS4A, SH3GL3, EHD1, BIN1, CYTH2, ARPC1A, WWP1, DNM3, EEA1, RHOA, TFRC, CAPZA1, DNM2, VPS26A, CLTA, PML, EPS15L1, IQSEC1, RAB7A, CAV1, CHMP4B, GRK6, SH3GL2, IST1, VPS36, HLA-C, SNX2, HSPA2, USP8, EPS15, CBLB, VTA1, CHMP1B, SH3GLB2, ZFYVE27, AP2A1, LDLRAP1, VPS45, ZFYVE9, IGF2R, CHMP1A, CHMP6, PDCD6IP, VPS26B, ARPC5, KIF5A, RAB5A, CXCR4, SH3GLB1, ARPC4, AP2S1, PSD3, ITCH, ARFGAP2, AP2A2, CHMP4A, SMAP2, ARFGAP1, HSPA8, CHMP4C, RAB22A, AP2M1, GBF1, WASL, DAB2, RAB11FIP2, TRAF6, ARFGAP3, VPS4B, DNM1, HLA-A, FGFR4, ARF3, CAV2, RAB5C, EHD3, ARPC5L, CHMP3, VPS37A, HRAS, CHMP5, CHMP2A, RAB4A, SNF8, ZFYVE16, ARRB1, SRC, ARPC1B, ARF5, ACAP2, HGS, RABEP1, EHD2, PIP5K1C, EHD4, CAPZA2, HLA-F, KIF5C, KIF5B, ASAP2, SNX3, HSPA1A, ARPC2, SNX6, RAB35, AGAP1, DNAJC6, VPS35, RAB10, IQSEC3, TSG101, EPN3, VPS37C, AP2B1, CHMP7, HLA-B, PRKCI, ARF6, CLTB, RAB8A, EPN2, SMAD2, RUFY1, GIT1, EPN1, PSD, SNX12, AGAP3, CLTC, ARFGEF2, PIP5K1A, ARFGEF1

Column: Table_11.xls-Sheet_1-Supplemental_Table_11_27_DEGs_were_involved_in_the_platelet_activation_pathway
Caption: always in a prominent position in the list of enriched KEGG pathways (Figure 14, **Supplemental Table 11**)  Click here for additional data file
Genes (24): ADCY5, PPP1CB, FCGR2A, TLN1, ITGA2, SYK, ITPR2, ITGA2B, ITGB3, MAPK11, ARHGEF12, TLN2, SRC, ITPR3, TAF1B, STIM1, SNAP23, MAPK12, AKT1, ITPR1, ITGB1, FERMT3, AKT3, GNAS

Column: Table_3.xls-sheet_1-Supplemental_Table_3_1789_DEGs_between_noninvasive_NFPAs_and_controls
Caption: NFPAs and controls, including 900 (50.31%) upregulated and 889 (49.69%) downregulated DEGs (Figure 3A, **Supplemental Table 3**)  Click here for additional data file
Genes (1681): SLC71A2, TTR, CD276, TLE3, SPATA18, PDGFRL, RBM45, CLDN3, TH, GATM, CYP2B6, RAB30, SLC35A5, TRAFD1, CDCA8, DNASE1, BCHE, COL9A2, LRP5, GNA12, DNAJC12, SALL1, SOX3, SHCBP1, VGLL1, TMEM38B, CD164, JAKMIP2, ALAD, WWP2, ASTL, IL13RA2, AK5, SACK1F, NLGN2, TMC4, PAPPA, SLC22A4, LRPPRC, NMNAT3, CCDC177, NUF2, PCSK1N, SFRP2, SLCO5A1, PTPN13, GADD45G, PPP1R14C, DHRS11, RNF5, CRY2, RETREG1, CLIC5, CHST5, CYP4F12, CDH19, CIB4, HADH, ORC6, TMEM131L, MBNL1, MKRN3, SEMA3B, RNF212, CDH22, SETD9, SLC26A8, NUSAP1, CNTNAP3B, NEDD4L, IQSEC2, ARC, PABIR2, ODAPH, KIF1A, GLI3, SH3RF1, GH2, LY6K, CAB39L, KCTD19, ASCL1, P3H1, SNCAIP, SLC16A14, CEP135, PPP1R13L, BTG2, FAM111A, TCN2, DNAI2, AKT3, FOXQ1, UQCC5, AP1S2, ARL4A, FGFR3, MAST2, MCTP1, VIT, NR1D2, P2RX7, RCCD1, SCT, RYR3, ENTPD8, CA3, NR4A3, POTEE, PACRGL, LGALS2, DTNB, NKAIN2, AVL9, OTUB1, SDK1, CIP2A, MPP7, CLDN9, M6PR, NANOS3, ABCA3, SLC34A1, ENO3, CHST4, LNPK, RAB6B, HIGD1B, ARHGEF12, CRACDL, VPS26C, SAYSD1, ATOH8, KCNV1, CCBE1, GRIA4, PLCD3, SIRT2, UFM1, SLC10A4, HCN3, PALLD, FRAT1, TMEM255A, SLC4A4, HS6ST2, MAZ, GHRHR, RAD51AP1, SUN3, BSCL2, BBOX1, RASL11A, XYLT1, PRMT1, METTL25, PPP4R4, DIPK1A, PODXL2, KRT16, MAT2A, COG8, PEA15, ACSM2A, SSR3, LUZP1, ARID5B, CNNM1, NCOA3, WNK4, CHMP2B, ZNF385A, DNAH5, NAT8, PDLIM3, ANKRD37, KCNG1, WDR82, RTN4, PSMC3IP, USP46, PLK1, CDH10, MT2A, ATP5MC3, TRIM74, MAGED2, LONRF1, ZC3HAV1L, NPM2, CNTNAP3, DUSP10, SSBP4, SLIT2, STOML1, GAL, H2AC19, CBS, MCF2L2, CPAMD8, SINHCAF, KCNAB1, SHC2, TST, OGN, STK26, CNRIP1, TGFB2, CITED1, PACS1, HES6, HMHB1, FAM8A1, ANXA2, TESK2, CA11, RTN4RL1, HMGA2, SLC20A1, CFAP221, MEGF6, SLC22A17, ESRRG, ASPG, CCNE1, CFAP57, CCDC181, RAB38, SLC44A3, LDLRAP1, PLK5, CAMK2G, CDCA5, MECOM, ANKRD23, MRO, AFF2, PYCR1, PTPRK, MARVELD1, TSHB, TRAIP, ARID3A, DUSP2, RND2, CYP11A1, PIMREG, HPS1, NFATC3, CCP110, CYP2R1, GSTM2, PCSK4, CYP2J2, CCNJL, C2orf80, SDK2, CARMIL1, NLRP3, CYP2A6, ESRP1, LSS, BCL9, SUGT1, CHD7, CNR1, PLXNA1, UNG, CT45A1, BCL2, LINGO1, PLXNA2, NDUFA1, HSPA2, SCN3B, NTNG1, HTATIP2, CYGB, RABGGTA, GAREM1, VAV2, DBNL, LSAMP, SLC26A9, CEBPD, STAB2, FOS, TMX4, KHDC1, NKAIN1, EGFR, SCN9A, BCAM, LDLRAD4, H2BC11, CDH26, SNCB, RRAGD, CHLSN, TSPAN1, ANKS6, ITPR3, PSME3, AMIGO1, NR4A1, FARP2, CD79B, ARAF, KDM4D, SRGAP2C, COL11A1, DYRK3, NSDHL, P2RY1, MPPED1, CHID1, SLC41A1, IPCEF1, FGF14, SAMD11, MAPRE3, SHOX2, COX7B, ZNF665, RSPH10B, ADCY1, KCNH3, HDC, RNF157, GNG8, CRYGC, FXYD3, PRSS58, CRIP3, ZNF575, ALOX12, KCNMB4, DCAF12L1, OLFM1, STK32C, POMC, RBFOX3, CH25H, DMTN, KIF1B, C8orf48, PTGDR, POMGNT2, FCN2, CTTNBP2, ZNF135, NDST3, SGK1, ZNF521, FOXP2, CDHR5, TMEM139, PRR22, SOHLH1, RASSF9, SMR3B, DBP, POTEB, RFX4, TTN, SMIM10, GFRA3, NTRK3, ATP6V1C2, LRRC14, EPHX1, ABLIM3, PLK2, RPL10, LRRC37A2, SREBF1, COMP, IPO13, CSPP1, DSG2, PEMT, CLEC2L, BOK, GLT8D2, POLR2E, RBP7, NYNRIN, B3GNT5, AMER1, SLC24A2, AGBL1, TLCD4, RBPMS, ACSL6, CGA, HSPA1A, KRT23, SLC12A5, SBF1, FGFR2, SVOP, PDCD1, KRT40, MTMR8, PIGH, LGMN, PAQR8, FANCM, KAT7, C20orf203, GBA3, TOP6BL, GREB1L, INPP5E, EMP2, ZBTB8A, ACSL4, FRMD4A, FAM228A, UBE2T, HDAC3, C8orf33, IRF7, UGT8, CSH1, COLQ, CSF3, TMEM115, HMGA1, NOS1, PPP2R5A, ST8SIA5, CCDC180, AMHR2, CPLX2, APLN, SLC14A2, GYG2, MANF, CHGB, AKNA, SUSD1, PLLP, VAT1, LRRC3B, CDKN2B, CYP3A5, BAHD1, ASPRV1, PCDH10, SLC29A2, POLR1D, LOXHD1, CCDC57, ABTB3, CHST1, SCN1A, PNLDC1, LIMS3, NTS, ZBTB18, FMN2, TNNC1, AMMECR1, NPM3, TUBA8, ADRA2A, SPTLC3, KLK8, KNTC1, CCND2, SEC22C, CERS6, PGAM2, ARHGAP20, OAS3, GTSE1, DNAJC3, IMPA2, SLC6A13, DLK1, SPCS3, GRIK4, TPST2, PNO1, EZH2, GNRHR, BUB1, EPS8, GPHA2, CALD1, MSX2, ENO2, SDHB, HEATR4, SLC1A1, KLK12, MOSPD2, STAMBPL1, ZNF667, PIGZ, CSH2, SUSD6, ZNF853, DTX1, BTRC, PTPRD, DGAT2, SRF, UQCR10, KATNB1, MOSPD1, CSGALNACT1, BCAT1, GPM6B, OGFOD3, NR5A1, CCDC88C, SENP3, CLDN23, GRK6, MAOB, ZDHHC21, NIT2, MNX1, PPFIA2, MUSK, GUSB, FOXP1, SYNGR1, CYC1, IGF2BP2, NSD2, PBX3, PRR13, SACK1D, FAM3B, JUP, REEP1, HACD4, FIG4, FUOM, B3GALNT2, ID4, ATP11A, EPHA5, ADISSP, BTBD9, SIGMAR1, ROPN1B, ASS1, ANO3, APOL4, CIMAP1C, GLDC, IL22RA1, CLDN11, IKBIP, CLCNKB, POPDC1, POC5, PRPF40B, PKIA, UBAP1, VDR, NDNF, ZDHHC12, AKT1, HSD17B14, GLCE, KCNK10, CSNK1E, PSD2, KRT81, CALM3, RASSF8, PPM1A, CADM3, SORBS2, OSBPL6, KIAA0040, CLN6, ENPP1, BNC2, CCNB1, GAD2, CHIA, SLC32A1, FNDC11, AVPI1, TMEM229A, MST1, UBE2N, FAAH, WIPI1, FILIP1L, GRP, CERK, DSCAM, PAMR1, ZNF681, RPRML, CEP152, TPI1, DYNC1I1, ENPP6, PKM, C16orf89, DUSP1, SLC2A1, PCED1B, GSTCD, RAB27A, YBX3, SLC39A8, KCNQ1, CALB1, CHDH, SPRY4, SYTL2, HS3ST3B1, RADX, DCDC2, APOA1, RAB5B, CTXN3, SFTPC, CELSR1, SPTB, FSHR, SETD5, STARD9, SHKBP1, GIPR, CYRIA, PLEKHA7, CENPF, CEL, ZNF395, ARMC10, ZNF738, ZFP36L1, CFAP96, CDC25A, LHB, LCN12, PRR3, DEF6, KREMEN2, SETDB2, TMSB10, FTCDNL1, HM13, SUSD4, DOCK11, SREBF2, FBXO17, CRYBG2, TMPRSS9, SCAI, U2AF1L4, FZD7, NSG2, AR, C3orf70, CNGA1, CDH8, S100A9, PDE7B, ADRA2C, IGFBP6, IDS, LRRC36, PTPRE, SCIN, ARHGAP24, PSAP, CCSAP, ARFGEF3, PRELID2, CLU, C22orf23, STEAP3, NR4A2, EFNB3, TRIM49, TRIOBP, SHC3, TMEM18, BHLHE41, THBS2, ATG13, COL2A1, NR1H2, LPIN2, HES1, UBE2C, UHRF2, SKIL, ERG28, POF1B, ORMDL3, SEC16B, PRR5, DMRT2, ROPN1L, PLPP5, WFDC10B, COBLL1, OR7A5, SLC38A2, MLST8, RND3, PI16, FAT1, POC1A, NR6A1, BUB3, FLOT2, ELK1, THOC2, MLPH, GSDMB, SRCIN1, MAGT1, USP13, TPX2, ACER3, MYO16, TCF19, CENPA, RTN4R, TRMT9B, MICAL3, NCOA7, PLD1, TFEB, GUCY2F, F12, RFC3, ERBB2, LIN7A, DDIT3, SPON1, SLC16A2, EXD3, PTPN20, SRPRB, TMEM106B, CHRNE, TMEM266, DIPK2A, KCNB2, PDIA2, ITIH2, TOR1AIP2, TMEM128, GPR180, HIF1AN, FAM162B, RRAGB, CLXN, GOLGA6L6, TUBA1C, ATCAY, RGS6, L3MBTL3, TRIM35, DDO, STXBP5L, NDFIP2, RAB17, ASAP2, ST18, KLF5, KIF21B, SULT1C2, PRLR, WDR25, GPR27, CSDC2, PRKCZ, KCNQ3, DOP1A, GSDME, SPX, FBXO27, PDIA4, ZNF165, MTCL2, TBCD, ALDOB, CTSS, NR3C1, DNTT, SOX6, ARRDC4, SCNN1A, BCLAF1, SCG3, SLC12A2, PEX19, MAPK9, PLEKHA5, CUX2, KCNE1, GM2A, SMIM14, WIF1, PMAIP1, TUBB8, PPARGC1A, CDKN2A, TMEM229B, EDA, BAP1, PTPRN, PCYT1B, SNX12, STMN4, KIAA1549L, DMD, OCRL, C22orf15, ZIM2, TRIM6, RDH10, SIMC1, CNTN1, PPM1F, DHCR24, OTUB2, SAA2, RIIAD1, NTF4, FCGR2A, YPEL1, ALDH2, FST, PSEN2, TMEM158, HYAL3, DBF4B, MAPK8IP2, NRN1L, GPD1, RIMKLB, GAL3ST3, FGD4, GTPBP6, IRAK3, CDK18, TMEM63B, SGCD, P4HB, PTER, LRRFIP1, SCD5, EPHB1, SLC25A4, IL1RAPL1, MEGF9, SLC8A2, MYO15A, CIART, KCTD14, DEPDC7, RELL1, SSBP2, FAM135B, MLLT6, DCLK2, CELSR2, TNXB, CFAP251, GNPDA1, TMEM35A, BCKDK, FBN2, HTATSF1, EXOC3L2, KDELR3, PHLDB3, KLF8, FNDC3B, GSG1L, IER2, GLIS3, SLC38A11, PTGER1, UBA7, TMIE, SLIT1, RIPK4, ANGPT1, INHA, TUBB6, KCND3, ID1, AFMID, KCNG3, NECAB1, CCNO, ATN1, PCK1, CPNE6, PEG10, OBSL1, BMP7, DDX39A, COCH, DOCK5, SLC67A2, AUNIP, ATF3, FKBP14, CUL3, C1QTNF4, SEMA5A, FAM217A, MANEA, GH1, ADGRV1, ARHGEF26, ZNF385B, TLN1, HEXIM2, CDIPT, GUCA2B, NANS, REXO2, PDE11A, PPARGC1B, PCCB, PCDHB13, SLC37A2, PIEZO2, DNASE1L1, SPRN, HDAC4, UBE2E3, LRRC10B, OGDH, RBM23, RPL22, ROR1, KCNJ3, CR2, ELOVL7, STBD1, TNFRSF21, BRMS1L, CHST11, IQCK, TMEM97, SRGAP2, MSI2, SAA4, ID2, CKMT1A, CNMD, TERF2, CRABP1, ARHGEF11, RTL9, NFIL3, NPAS4, ARHGEF2, PNPLA7, ABCG4, TDRD9, OLFM3, MPO, ATP8B1, CD99L2, DSN1, CHUK, SMCO4, TOB2, SYT13, SLC27A4, FRMPD1, CDR2L, GAL3ST1, H2BC21, CNTN2, PPP1R3F, EZR, PPP1R17, ASIC1, SMPD4, CLIC3, PHLDB1, ZFP36L2, SLITRK3, ESPN, OLFM2, NPAS2, KLHL23, CSPG5, MESP1, CACNA1B, SPRING1, TSC22D3, EFCAB11, GDPD3, LGR6, ADGRL3, SYK, ZIC1, APBA1, ALDH1L2, SNTG2, RERG, GBA2, TCF7L2, ZNF124, ZMAT4, BHLHE22, VEGFC, LMAN1, ATP2A2, NICOL1, TMEM45A, LRRC41, TAC3, PLEKHG4, SKA3, WFIKKN2, ZNF75D, PSMD10, HLA-A, TFPI2, CD99, ACO2, PITX2, UTP14A, RNF125, RALB, CHRDL1, SCARA5, DCTPP1, RIMS4, CENPH, PTPRR, PAWR, SYTL3, KCNC4, MPST, FAABTP, SCGB2A1, SLC51A, ERLIN1, STX2, HEPACAM2, CSHL1, EPHA4, TDRP, PRDM10, RWDD4, PDE10A, PAPLN, SNX17, TINCR, H2AC6, SAXO6, NAB2, MOAP1, CRYGA, SLC4A11, RPS6KA2, TMTC3, CABYR, STYK1, RPN1, BEND5, ENC1, MAOA, PDLIM4, DLGAP1, ATG9B, NPY, PRDM5, TMSB15B, POTED, TSPAN33, ALDH1A3, CNTLN, KAZALD1, RHNO1, CCNG1, DPY19L2, ZNF541, CNIH3, SRSF7, NEFM, TMPRSS3, TTF2, IQUB, KRT8, PTPN14, PBK, PGM3, RGS16, PLEKHH1, CDK16, SLC68A1, MRAP2, PIN4, MFAP3L, BRPF3, CISH, ADSS1, THRSP, SLC6A15, H2AC7, EPB41L4B, SCD, CBLN1, IL17RB, CRLF1, WNT5A, BMP8B, GAS1, MCM2, SCAP, HTR1E, NOL4, C16orf82, XRCC2, RABL3, PIP4K2C, FANCD2, ZNF503, FRAT2, NECTIN3, NPAS3, SLC25A11, LRATD1, MED12, SARDH, ESPNL, RSPO2, NAB1, CLCN5, LOC728743, NKX2-2, FAM174B, SMARCA2, ERO1A, MACROD2, POU2F1, ARL17B, CNOT8, FAM181A, WBP2, ARHGAP1, NGB, NBEAL1, SDCBP2, ITGB3BP, APH1A, SEMA6D, KCTD4, FGF9, ANKDD1A, TLN2, CORO2A, ZNF302, CAMKV, SEMA6A, ATP5F1B, KAT6B, BFSP2, LRRC28, FOSL2, ANKRD55, ACSM2B, TLCD1, CFAP92, KALRN, THAP10, TRIM7, CISD2, ZMAT5, PTPRZ1, THAP12, RAPGEFL1, SIX6, ETNK2, PTPN21, ADAM15, ARF3, DEPTOR, CSRP1, MECP2, KBTBD4, FOLR2, RPRM, LAIR2, CTSD, HGFAC, KDM1A, GALNT13, DCBLD1, IL6R, RAB11FIP5, PDLIM5, LRATD2, USP35, GPRIN3, PNMA2, POTEG, CALM1, PLPP7, MSN, ADCY5, OIP5, ZNF608, SCMH1, IQGAP2, SLC16A12, TSPAN12, SPOCK1, PTCHD1, MGAT4B, UBE2S, PSD, DCK, GALNT12, SOX9, RHOBTB3, FNDC5, NRG2, ARHGEF10, NMU, SCN7A, HPCAL4, SPTBN2, CREM, BTD, ATP11B, GPRC5B, TMEM74B, IDH1, PLCXD3, CSRP2, TNNT2, ZNF462, MGARP, HEY2, ANXA2R, ARHGAP33, SLC33A2, CCL27, ADH1A, ZNF177, MET, NFIX, OBP2A, GRINA, CMIP, HS3ST1, TMEM231, CD83, GADD45B, SGMS2, EDN2, BEND6, TP53I3, SHISA2, AGO3, DNPEP, NPAT, LRMDA, YPEL2, ZFHX2, FANCI, TMEM178A, PCDHB7, FTCD, SULF2, SBSPON, COL6A6, FAM120C, MAP6D1, TBX19, ARHGAP36, CLIP3, MANEAL, RMDN2, CLGN, IGSF5, CCK, PROZ, FADS1, YPEL4, SLC30A1, TCF7, SEMA7A, TSLIG3A, ALK, FAM43B, RBM38, MDK, MAD2L1, KIAA0513, A4GALT, ARHGEF3, APMAP, GLRA3, H2BC14, PLXDC1, VEGFD, C19orf33, TMEM163, TUBA3D, KCNMB2, EXOC7, CECR2, INSYN2A, ZNF480, PDE6H, KLHDC8B, ALDH1A2, COX10, IMPDH1, MYZAP, SYNGR2, PPBP, NR0B1, UBL7, ITIH5, GNB3, PRUNE2, KCNK3, DHRS3, EGFL6, IGFBP5, UGT2A1, RGS18, SNURF, HRH3, ACTA1, IGSF9, RELN, GPAA1, ZIC3, FABP3, TCP1, MUC15, POU1F1, KRT85, ACTR1B, ACTR3B, TOR3A, ALPL, PRC1, ZMYM3, TMEM109, AP3S1, SOX5, C6orf118, ZNF275, ANKRD6, SOX2, RAB1B, CENPW, AKAP6, ARVCF, C1QTNF12, IFI44L, SAV1, H2BC12, DPPA4, MPL, UNC119, ETV1, TCOF1, DCLK1, BSPRY, TYRO3, GPSM2, BMAL2, GNB5, SYN1, KATNBL1, WDR47, RET, MROH7, ITGB1, PPME1, PITX1, ADAMTS12, FSTL5, BCAS4, RIN2, FEV, CREB3L2, PABIR3, CYB561A3, MOCOS, ARHGAP32, CTRB1, SEL1L3, WNT3, PALS1, CLCNKA, EPHA10, TBC1D2B, TES, SDC4, MTFR1L, SLC13A4, LRIG1, NAV1, C9orf40, MFSD6L, SLC7A14, HIP1R, YEATS4, ATP6V0E2, KCNA4, UBE3B, RXRA, MRPL10, UBA1, PROSER2, TTC39C, ACOT2, SPEG, CCDC69, MEGF8, CYP27A1, DMRTA1, AKR1B1, TPGS2, ARHGDIG, LGALSL, IGSF8, ESRP2, DNAJC19, C1orf226, OR6K2, TTC23, CAMK2N1, PLA2G4C, RASD1, GNAS, LAMP2, TMEM45B, SIAE, SLC39A12, RSPO3, RIMS3, MCU, GCNT2, PGK1, C6orf52, BTNL2, AIFM2, EXOSC5, SAMD5, TBX3, INPP5J, SLCO1A2, TMEM39A, SMARCD3, SPATA13, SLC6A1, AMOTL1, ZNF185, PIGS, AOPEP, RAP1B, BRINP3, TAFA2, TBL3, BRWD1, TRIQK, TMEM268, PCSK6, SLC44A5, ERICH1, RRBP1, TSR2, FMN1, PGBD5, PRMT3, OSBPL3, PLA2G1B, SLC2A4, CAMK4, PIP5K1B, STK35, GNAL, ARFGAP2, CENPU, ORMDL1, SPC25, EPB41L1, TRIM29, NALF1, CDHR1, DERL1, RDH12, STPG4, KCNA3, HEPACAM, GPR137B, DCLK3, MPP2, ERICH5, SFMBT2, ASB1, CDS1, SEC14L4, PNPLA6, RAB11FIP1, TM7SF2, TGOLN2, PDPK1, RABGAP1L, NEUROD4, TSPAN19, MYO1H, DNALI1, NAP1L1, ZGRF1, CABLES2, KCTD13, CEMIP, RUVBL1, INPP5F, THBS4, ARHGEF4, MIS18BP1, RACGAP1, ZMIZ2, CHD5, TMEM223, RNASEK, NSF, MIOS, ZBTB22, AGMO, SATB1, HCCS, KIAA0825, NREP, FBXL14, FSTL4, KIF2C, KLK11, C12orf75, ADAM22, B4GALNT1, GOLGA6L9, SASH1, SOX11, NRN1, SLC39A3, ITPR2, SHANK1, TRPC3, NBL1, SPAG7, OTOS, TNN, BRSK2, NOXO1, FAM181B, IGSF10, POU2AF3, LZTFL1, GALNT5, RAB4B, TRIM9, MEIS3, NEFL, LPCAT4, AP1AR, TSPAN8, ATP1A4, CRABP2, ARPP21, SIGLEC10, HMMR, ZNF880, NACC2, DNAJB5, PDLIM1, ROPN1, NRG1, PTGR3, MITF, CGN, FXR1, GPR62, IFI44, B4GALT1, KLHL18, DUSP22, CCDC39, HSPB9, TRNT1, KCNN2, CA10, DDX43, DCAF7, SSTR2, TMEM33, GPT2, KRTAP2-4, NXNL2, CES2, HTR4, NRAP, SLC35D4, FAM13A, MYO5B, PKIB, RELT, TMEM132A, SLC45A3, H2AC20, APOBEC3G, CHRNB2, GRIK5, SLC2A12, TLE5, ARL6IP1, CASK, LRRC8E, KLK7, PSTPIP1, STRADB, TCEAL1, FADS2, SPSB2, TULP3, OXT, CAMK1D, TMT1A, EPB41L5, BST1, FBN3, ECE2, NHERF2, EFCC1, ZNF750, ZFYVE19, ERN1, ZCCHC18, DOK6, HSPA8, CYP4F2, C11orf87, GLI2, PTGDS, EAF2, PHLDA1, SEMA3A, PAX6, MYO19, KIF11, ROBO2, HES5, KRT18, KIF15, PPP1R3B, LURAP1L, RTKN2, PARP11, KREMEN1, STX3, SLITRK5, PAK3, SLC35F4, TRPS1, DNAH11

Column: Table_8.xls-Sheet_1-Supplemental_Table_8_107_proteins_of_6076_proteins_were_involved_in_the_spliceosome_pathway
Caption: that 107 proteins among 6076 proteins were distributed in the spliceosome pathway (Figure 11, **Supplemental Table 8**)  Click here for additional data file
Genes (107): HSPA2, DDX39B, PRPF4, SLU7, THOC1, SRSF6, SNRPD3, SNRNP70, HNRNPU, RBM25, SF3A2, U2AF2, CTNNBL1, DDX23, CHERP, HNRNPA1, SNRPD1, SNRPE, PRPF3, PRPF38A, ACIN1, PPIH, THOC2, EFTUD2, DHX8, DHX38, SRSF4, SNRPB2, RBMX, HNRNPK, SRSF10, U2SURP, MAGOHB, HNRNPA3, TXNL4A, U2AF1, PLRG1, LSM3, SRSF3, LSM2, SNRPD2, PHF5A, SF3A3, SF3A1, SMNDC1, HSPA8, PRPF19, RBM17, PRPF8, SNRPA1, SNRPA, SNRPB, DHX16, PCBP1, PUF60, EIF4A3, CRNKL1, NCBP2, HSPA1A, ALYREF, DDX46, CDC40, LSM4, BCAS2, SRSF2, ZMAT2, SF3B2, DDX5, PRPF6, CWC15, AQR, TCERG1, USP39, PRPF40A, SART1, SRSF7, SF3B4, SF3B6, RBM22, TRA2A, SF3B1, THOC3, PPIE, RBMXL1, NCBP1, SNW1, DDX42, SRSF5, SNRPC, LSM8, ISY1, HNRNPM, CDC5L, SNRNP40, SF3B3, SRSF9, DHX15, SRSF1, XAB2, HNRNPC, LSM6, PRPF31, SNRNP200, RBM8A, TRA2B, LSM7, PPIL1
